Source: Rummagene, which extracts columns of genes from supplementary tables. Genes are given as human symbols even where the study used another organism, and not in the table's order.

Genes (337): ABCA1, ABCG1, ABHD4, ABHD5, ACOX1, ADAMTSL4, ADAP1, ADIPOR2, AK5, ALPL, AMIGO2, ANGEL2, ANGPT2, ANK3, ANKRD13D, ANKRD26, AOAH, AP1G1, APCDD1, APPL1, ARAP2, ARG1, ARHGAP26, ARHGEF4, ARID3A, ARID5B, ARSB, ARV1, ASB13, ASPRV1, ATF3, ATG2A, ATP10D, ATP6V0B, ATP9B, AXIN1, BACH2, BCL11B, BCL2, BCL3, BCL6B, BIRC3, BMAL1, CABYR, CACNB2, CAPRIN1, CBS, CCDC88A, CCDC88B, CCNJL, CCR9, CD22, CD38, CDK4, CDR2L, CHD6, CHST11, CHST15, CLEC2D, CLEC4C, CLYBL, CNTNAP2, CORO1C, CPNE7, CPPED1, CR2, CREB5, CRISPLD2, CRTC3, CSNK1D, CSTF3, CTBP1, CUL4A, DAAM2, DENND2A, DENND5B, DGCR8, DHRS13, DHRS9, DIP2B, DNAJC16, DNMT1, DOCK10, DOCK4, DTX3L, DVL3, EBF1, ECHDC3, EIF3M, EPOR, ERGIC1, ESYT2, EXOC2, EXOSC7, EXOSC9, EXT2, FABP5, FAM153A, FAM53B, FANCF, FAR1, FBXL13, FBXL20, FCGBP, FHIT, FLCN, FLOT1, FLT3, FOXK1, FPR2, FSTL5, GAB1, GAS7, GHRL, GIMAP7, GNMT, GOLGA4, GPR141, GRB10, HABP4, HAL, HBP1, HHATL, HLX, HPS4, HSF2, HSPA1A, HSPA6, HYCC2, IBTK, IDI2, IFNG, IFT38, IGF2R, IL1R2, INPP4B, IQCK, IRF2, ITGA6, JAK1, KCNG1, KCNH2, KCNH8, KCNJ1, KCNJ12, KCNMB4, KCNQ1, KDM4C, KIF3A, KIF3C, KLF11, KLHL29, KPNA1, KRT23, LARP4, LCN2, LEPR, LIN7A, LMO7, LPCAT1, LRIG3, LRPPRC, MACROD2, MAN1A1, MAN1C1, MAP1LC3A, MAST3, MCTP2, MDC1, MEAF6, MED23, MFSD8, MKNK1, MKNK2, MMEL1, MORC2, MRPS27, MRRF, MRTO4, MSH3, MXD3, MXRA8, MYLIP, MYO1F, MYO7B, N4BP2, NADK, NEDD9, NMNAT3, NOP58, NQO2, NR1D2, NT5C2, NT5DC1, NUP98, OAZ2, OPRL1, OSBPL10, OSBPL1A, OTOR, P2RY12, PACSIN1, PADI3, PAK1, PARL, PARP11, PASK, PCDH9, PDX1, PER3, PEX7, PHC2, PHLDB2, PHOSPHO2, PLAGL1, PLCB2, PLEK, PLOD1, PNPLA6, POLR1E, PPM1F, PPP1R12B, PPT2, PRKAG1, PRKCA, PRR4, PSD4, PSMD8, QKI, RALB, RALGAPA1, RAMP1, RARA, RBM19, RBM43, RBM45, REPS1, RERE, RFFL, RGMB, RHOBTB1, RNF213, ROBO3, ROCK2, RORA, RPL14, RPL22, RPS5, RPS6KA4, RRS1, RSAD2, RXRA, S100PBP, SBDS, SDCCAG8, SDK2, SEC23IP, SEC62, SEPHS1, SH2B2, SH3PXD2A, SIGLEC5, SIN3B, SIPA1L1, SLC20A2, SLC22A23, SLC25A33, SLC2A14, SLC6A6, SLC7A1, SLC8A3, SMARCB1, SMARCE1, SNX10, SNX29, SOD2, SPON1, SPRYD4, SRPK2, STAT3, STXBP2, SYT7, TCTN3, TDRD12, TECPR2, TEF, TFEB, TGFB1, TIAM2, TLE3, TMEM45B, TMEM88, TNFAIP6, TNFRSF9, TNFSF10, TOP1, TPCN1, TRANK1, TRIB2, TRIM25, TRIM3, TRIM62, TSC22D4, TSHB, TSHZ1, TSPAN3, TSR1, TTC3, TTLL5, TUBB6, UBR2, UPP1, URB1, USP14, USP42, VNN1, VPS37B, VTA1, WDFY3, WIZ, WNT7B, WRN, XKR6, YAF2, YLPM1, ZDHHC7, ZFAND3, ZFP14, ZFYVE1, ZNF135, ZNF146, ZNF239, ZNF256, ZNF438, ZNF516, ZNF789, ZNHIT6
Column: Table1.xls-Table_S1-Unnamed_11

Genes (6): BMAL1, BMAL2, NR1D2, PER3, RORA, TEF
Column: Table1.xls-Table_S2-Unnamed_1

Genes (49): ADD3, ARFGAP3, CSTF3, CWF19L1, DDIT3, DNAJA4, EIF3A, FBXO3, FMO4, GRPEL2, GTPBP4, HAPSTR1, HDHD3, IMPACT, ING1, KIF5B, KLHL24, LRPAP1, LYSMD3, MAGOHB, MED21, MEF2A, MPHOSPH8, NFXL1, NME6, NUS1, OGA, OSBPL1A, PGM3, POLR1E, POLR2I, PPP1R11, RARS1, RBM34, RORA, SLC25A32, SNRNP27, SOCS5, SRP19, SRPRB, TFB1M, TIAM2, TSR1, UBA5, UBE2G2, USP46, VHL, WDR26, XPO1
Column: Table1.xls-Table_S3-Unnamed_1

Genes (17): AOPEP, APOA2, CREB3L2, DNAJC11, FAF1, GPM6A, HMOX2, MIER1, PALS1, PON1, PRDX1, PSMC3, RAB28, RGS5, TGDS, VPS37C, ZNF644
Column: Table1.xls-Table_S4-Unnamed_1

Genes (22): ADD3, CSTF3, DDIT3, DNAJA4, EIF3A, MAGOHB, MED21, MEF2A, NME6, OGA, PGM3, POLR1E, POLR2I, PPP1R11, RARS1, RORA, SNRNP27, SOCS5, SRP19, TIAM2, VHL, XPO1
Column: Table2.xls-12h_pathways-Molecules

Paper: PMC11635105
